Paper: PMC4667916
Source: Rummagene, which extracts columns of genes from supplementary tables. Genes are given as human symbols even where the study used another organism, and not in the table's order.

Column: pntd.0004238.s008.docx-0-Table_S2_Human_Primer_Sequences_for_qRT-PCR_analysis
Caption: by Integrated Design Tools (IDT) and used at a concentration of 5μM per reaction (**S2 Table**)  Human Primer Sequences for qRT-PCR analysis.(DOCX)  Click here for additional data file
Genes (16): IL12B TLR4 IRF8 HPRT1 TLR2 SMOX SOCS3 IRF1 FKBP4 FCGR1A TNF IL10 TNFAIP3 IL1B CXCL8 IL12A
